Paper: PMC7690699
Gene lists read by software from the paper's tables and supplementary files (Rummagene). Names were converted to human gene symbols, whatever the organism studied; row order is not kept.

Column: diagnostics-10-00865.nxml--Gene_Symbol
Caption: the specific primers and probes for the factors studied and for three reference genes (**Table 2**)  Factors analyzed and main rolesS100A4TGFβHGFFGF2FGF7PDGFAPDGFBuPAIL6IL8CXCL12CCL2NFkBMMP2MMP9MMP11TIMP1VEGFAIGF2ACTBSDHA
Genes (18): ACTB, CCL2, CXCL12, CXCL8, FGF2, FGF7, HGF, IGF2, IL6, MMP11, MMP2, MMP9, PDGFA, PDGFB, S100A4, SDHA, TIMP1, VEGFA
